Gene lists read by software from the paper's tables and supplementary files (Rummagene). Names were converted to human gene symbols, whatever the organism studied; row order is not kept.

Genes (7): ADHFE1, ADH5, ADH4, ADH1A, ADH7, ADH1B, ADH1C
Column: pone.0168107.s008.docx-0-Code_Name
Caption: two domains. The parameters used for homology modeling and the outcome are listed in **S2 Table**  The document list of the results for homology modeling submitted to SWISS-MODEL workspace.(DOCX)  Click here for additional data file

Paper: PMC5193401
